Paper: PMC6274433
Gene lists read by software from the paper's tables and supplementary files (Rummagene). Names were converted to human gene symbols, whatever the organism studied; row order is not kept.

Column: molecules-21-01384.nxml--Formulation
Caption: gelling time, maximum viscosity, and complete dissolution time of the formulations are presented in **Table 5**  Formulations, Tsol-gel and gelation time of FTS thermo-sensitive hydrogelF127 (%)F1F2F3F4F5F6F7
Genes (5): ATP5PF, F2, F3, F5, F7
